Gene lists read by software from the paper's tables and supplementary files (Rummagene). Names were converted to human gene symbols, whatever the organism studied; row order is not kept.

Genes (1882): CDC42BPA, ADAM30, ZP4, OR2T27, C8B, HS2ST1, GMEB1, OR4F3, FCGR3A, PPIE, PUSL1, AK4, S100A8, PEX10, TMEM50A, C1orf216, CDCA8, RAB3GAP2, MRPS15, LCK, PGD, C1orf162, BROX, NGF, FCRL6, CD160, PPP1R12B, OLFM3, LCE2B, PMF1, E2F2, LCE1E, MIGA1, YBX1, NOTCH2, TPRG1L, PMF1-BGLAP, PLOD1, GPR88, KCTD3, MKNK1, IL20, MAP3K6, TNNI1, TXNDC12, MTR, MAP10, ZNF362, HP1BP3, ZDHHC18, MRPL37, STPG1, TOE1, LRRC47, LZIC, SLC30A2, EFCAB7, CLCA4, ITLN1, TNFRSF4, TENT5B, GUK1, B4GALT3, TM2D1, ZZZ3, ESRRG, PPP1R15B, MPZL1, SYCP1, PPP2R5A, RXRG, GPR153, EPHX4, C4BPA, PSMA5, DENND4B, ARTN, ZMYM6, GALE, HNRNPU, WNT2B, TCEANC2, COL16A1, GBP5, ZYG11B, RGL1, NPR1, OR2T2, PAQR7, CFHR3, MTHFR, FNDC7, FRRS1, OR14A16, NBPF9, PADI2, RGS4, LHX4, PMVK, RHD, S100A5, TOR1AIP2, NPHP4, PARS2, DYNLT5, CYP4X1, LYSMD1, TADA1, CCN1, ZYG11A, PITHD1, MRTO4, SPOCD1, RAP1GAP, RCAN3, GNG4, SHCBP1L, MICOS10-NBL1, LHX8, FOXE3, KRTCAP2, ZC3H12A, C1QB, MYOC, INSL5, TEX35, OR10R2, H2AC25, PEAR1, KIF26B, STX12, PRAMEF8, IFNLR1, OR6N1, ZNF697, ZNF669, GBP7, ERMAP, LAD1, ATAD3A, OSCP1, EXOC8, EDEM3, DFFA, SRARP, ILDR2, RCC2, C1orf116, HECTD3, OR6F1, OR2AK2, ETV3L, IL23R, ZSWIM5, SDCCAG8, OR2L13, PRCC, SRSF4, OR2L2, TRAF5, CCDC28B, MFSD2A, PSEN2, MTOR, GBP6, ISG15, ATAD3B, DCAF6, RABIF, IER5, OPN3, OR6K6, SIKE1, POGK, NBPF6, TMEM79, MANEAL, NR1I3, FLAD1, VANGL2, CAP1, MGST3, VHLL, FPGT, NBPF10, CELA3B, MAP1LC3C, MACF1, PINK1, COLGALT2, RPS6KC1, GJC2, PLEKHA6, LRP8, KCNH1, CEP170, CEP350, CLK2, TNFRSF18, ADGRB2, EPHA10, TSTD1, CADM3, BTG2, SDE2, EPS8L3, OLFML3, LURAP1, HORMAD1, RCC1, IGSF21, TEKT2, EPHX1, FSAF1, TTC39A, H3-4, P3H1, FAAH, HSPB7, UTP25, ATF3, VASH2, VAMP4, ZNF644, SLFNL1, SKI, S100A10, DRAXIN, TMEM69, SLC71A1, AMY2A, CLSTN1, PM20D1, RTCA, CAMSAP2, FNDC5, PBXIP1, AGL, NR0B2, NID1, PROK1, MCOLN3, ARHGEF19, PLPPR4, MYSM1, AGMAT, EIF4G3, UBE2U, PODN, TMCO4, TUFT1, IBA57, STUM, NOS1AP, KPRP, GPSM2, CRYBG2, FCGR3B, ZMYM4, CTH, MAPKAPK2, KCNA2, ABCB10, FPGT-TNNI3K, TMEM35B, HSPG2, MICOS10, ELK4, RC3H1, LCE6A, AKR7A2, PTPN7, SVBP, BRINP3, CALML6, RERE, LEPR, TP53BP2, DLGAP3, PIK3C2B, MEGF6, SYT6, CNKSR1, DR1, PRAMEF13, NBPF1, PRAMEF17, H2AC20, LRRC71, FAM78B, ASB17, MMEL1, PRXL2B, ILF2, SYTL1, NFIA, NEXN, KLHL20, LMO4, GBP3, CRP, FCMR, GNAI3, PAQR6, DENND2C, COP1, EIF3I, AQP10, WLS, FCER1G, ST7L, PUM1, TBX19, AADACL4, USP24, ZNF672, PDZK1, DCLRE1B, LCE3C, C1orf52, NDC1, APCS, RNF220, ACOT7, HAPLN2, CNST, TAGLN2, C8A, FAM167B, FAM131C, TEDDM1, PIP5K1A, CFAP107, TMEM54, PSMB2, ARHGEF16, TTC34, NIBAN1, FCER1A, IVL, H3-3A, LEPROT, TRNAU1AP, ANXA9, KCNJ10, NBPF11, CNIH3, ZNF692, SELE, CHRM3, S100A2, KCNN3, SOAT1, HMGCL, TAS1R3, RSRP1, LAMC2, UBL4B, GLRX2, IFI16, INSRR, BLZF1, TESK2, S100A9, POLR3C, PAX7, UBE2T, LRRC7, NSUN4, XPR1, CYP4Z1, CITED4, KISS1, LAPTM5, C4BPB, RGSL1, ACKR1, AK5, FCGR1A, DHDDS, PTP4A2, HOOK1, C1QC, CAPN8, ELAVL4, LMX1A, ZBTB48, DPH5, NT5C1A, SLC35E2B, FGGY, TSSK3, S100A11, EMC1, TLCD4-RWDD3, CEPT1, TARBP1, PDE4B, DEGS1, ECM1, NDUFS2, GPA33, DCDC2B, LRRC52, TUT4, GPR157, EVI5, CD34, PFDN2, ADGRL4, ST3GAL3, WNT9A, IFT25, F11R, ZNF687, KDF1, NCSTN, ATP2B4, LCE4A, TRIM58, TMEM59, OR2T1, BCL2L15, UBE2J2, SPRR2A, KPLCE, MRPL24, MIB2, MIXL1, GPR137B, ZBTB40, CCT3, FAM151A, C1orf141, LCE3B, GLMP, TAF12, TMEM61, NHSL3, TLR5, ATAD3C, MOB3C, SLAMF1, DOCK7, RNF187, NUF2, CHI3L1, KIF2C, KAZN, VTCN1, ARV1, PPIAL4D, GABRD, HENMT1, USP21, C1orf94, AIM2, MCOLN2, RGS18, CDC7, FCRLB, SHISAL2A, ITPKB, TMEM234, FMN2, SSR2, OR6N2, PIGV, SELENON, NEK2, GJA4, LCE1F, FAF1, PRAMEF5, RNF2, CD84, PIK3R3, SOX13, PIK3CD, DMRTA2, PLEKHO1, SHE, GNB1, WDR64, KCNK2, GDAP2, LAMTOR5, FBLIM1, GPHRB, EBNA1BP2, POU3F1, COL9A2, CAPN2, SLC30A1, MAB21L3, ADSS2, HLX, ZBTB7B, YIPF1, AHCYL1, KCNC4, KHDC4, ZNF684, MATN1, PRRC2C, ACP6, ATP13A2, IVNS1ABP, MFAP2, ACTN2, FUCA1, CCDC181, EFCAB14, OTUD3, MSTO1, GCLM, CAPZB, COX20, SPATA45, BSDC1, PPP1R8, RPTN, EGLN1, UBXN10, SASS6, SELP, LPAR3, PTGFR, ZBTB8A, BMP8A, OR2T35, BTBD19, MAST2, SLC30A10, DNAJC11, PLXNA2, ZNF683, NCF2, GPR37L1, CDC73, ESPN, AKIRIN1, C1QA, KCNQ4, IPO9, RAB13, SAMD13, GOLT1A, LDLRAP1, PYHIN1, FAM43B, CLCA1, S100A4, KLHDC7A, ATP8B2, PLEKHN1, LIX1L, HTR6, INTS11, RIIAD1, CR1L, NES, OR2T33, CSMD2, GPX7, HSD17B7, CCDC27, DNM3, FMO3, ALX3, AGTRAP, ZMYND12, PGLYRP4, OR2M5, KIF21B, FBXO44, GREM2, ELOA, PPIAL4E, SPSB1, PKP1, IL12RB2, PIGR, ADAM15, OR2T3, RORC, TMCC2, WDR77, CD48, FAAP20, RPRD2, GFI1, TOR3A, CA6, RLF, TMEM81, LCE2D, CD244, PRDX1, PDPN, CREB3L4, SFN, METTL13, SYPL2, WARS2, CDA, SYNC, OR2G3, STRIP1, SSX2IP, ECHDC2, DCST2, G0S2, PPM1J, QSOX1, ARHGEF10L, IL6R, THAP3, F5, POU5F1B, CREG1, BARHL2, SFT2D2, DNAJC16, HTR1D, RHOU, MYBPH, PPOX, CCDC30, RGS7, WDTC1, JAK1, CDC42, MPC2, TMEM278, BATF3, ZNF281, S100A3, RPL11, HNRNPCL1, TSPAN2, NFASC, APOA2, PPIAL4G, SDHB, PNRC2, PHC2, PIGK, ODF2L, LHX9, YRDC, PARK7, KCND3, SUCO, IFFO2, LDLRAD2, MAGI3, PPIAL4A, MTF1, DENND1B, NECAP2, GSTM2, TGFB2, SLAMF7, SPRR1B, OR2M2, SFPQ, MRPL20, FBXO6, ADAMTS4, MAN1C1, OR10J5, ARF1, H2BC21, SDF4, RNF19B, TBCE, ST6GALNAC3, SRP9, ORC1, GOLPH3L, HPDL, RSPO1, OR14I1, CROCC, LDLRAD1, DPH2, TMEM200B, SLC60A1, PKN2, MEAF6, MTMR11, VPS45, ATP6V0B, UTP11, ARPC5, ROR1, KLHDC8A, AMY1A, FAM163A, TOMM40L, WDR3, OR10K1, C1orf87, PROX1, OR14C36, AUNIP, SZT2, PRELP, VAV3, DNALI1, MACO1, ZC3H11A, NUAK2, SMCP, ATP5PB, RRP15, RRAGC, ACBD3, EIF2B3, NSL1, GLMN, HJV, RER1, CYP4A11, SPEN, NRDC, SPATA6, CCDC17, TNR, NIPAL3, SCYL3, FABP3, MRPL9, SMAP2, NUCKS1, FBXO28, GPR25, CD1B, DMRTB1, UCK2, PLA2G2D, SPATA17, RNASEL, GBP4, FHAD1, VANGL1, RPS27, PRR9, DNAI3, CRCT1, DDAH1, EPHB2, PTPN22, HMCN1, DISP1, SNRPE, RBP7, PRAMEF2, LCE1D, KIAA0319L, FCRLA, SNX7, BOLA1, ID3, GTF2B, GGPS1, SNIP1, HNRNPR, S100A13, RGS21, TAF1A, PIAS3, H2BC18, ODR4, SLAMF8, BMP8B, CPLANE2, RNPC3, UBIAD1, FNDC10, TFB2M, ACOT11, OR2T34, VWA1, SLC45A3, LUZP1, UBQLN4, TAF5L, SH3BGRL3, ZNHIT6, CD1E, CD164L2, CNIH4, LGALS8, SLC50A1, ZNF326, TIMM17A, KIF1B, LRRN2, PGBD2, OVGP1, TRAF3IP3, OR10K2, H6PD, SERPINC1, XCL1, SPAG17, RABGGTB, MR1, OR2T12, AGO3, RBBP5, FMOD, DUSP12, USP48, GCSAML, RAB42, ECE1, CELA3A, PATJ, RAB29, OR10J1, TCHH, PTBP2, SWT1, COL24A1, AHCTF1, IFI44L, RGS5, BNIPL, PFKFB2, THEM5, ALG14, EPRS1, RO60, ANKRD34A, RNF186, YARS1, AVPR1B, TMEM39B, CELF3, DIO1, H4C15, RAP1A, OR2T8, MAEL, SLC16A4, OR2M7, MED8, CYB5R1, TP73, NBL1, TMEM51, ABCD3, YTHDF2, MUC1, S100A16, TAS1R1, CHTOP, FMO5, HMGN2, SMPDL3B, NMNAT2, SLAMF6, HHAT, PPIH, CRYZ, OR2G2, NBPF3, TIE1, ELAPOR1, CRABP2, FBXO2, USF1, NPPA, CELSR2, SRSF11, DIRAS3, LCE5A, TATDN3, OR2L3, PTGER3, PTGFRN, LYPLA2, ADAMTSL4, PSRC1, OR2T11, CTRC, FCGR2B, PTPRU, S100A14, PRAMEF10, PHLDA3, HMGB4, TARDBP, ZNF695, CZIB, OR6Y1, TAL1, CORT, AGT, PLK3, TEX38, PRAMEF1, CFHR1, B3GALNT2, SLC27A3, PHTF1, IGSF8, CD53, AGO4, CLCN6, ZRANB2, NAXE, SLC6A9, DNAI4, GSTM1, SNAP47, TOR1AIP1, PRKAA2, PARP1, CASZ1, LIN9, AMY2B, HIPK1, CDC14A, TMEM9, CD247, ZCCHC17, H2AC19, ANKRD65, NTRK1, RHBDL2, AMPD2, BTF3L4, ATF6, RASAL2, EYA3, TPR, ADPRS, CCDC185, AGRN, MMACHC, RNPEP, GJA9, METTL25B, TRIM63, INTS7, RIMS3, CSF1, C1orf185, RUSC1, PRAMEF9, EXO1, ERICH3, SLC5A9, ITGA10, LPGAT1, FLVCR1, IFI6, TRIM67, HCRTR1, PRPF38A, TNFRSF25, ADCY10, GPATCH2, ELOVL1, UQCRHL, MEX3A, FHL3, SV2A, TAF13, PPIAL4C, PTPRC, MYOM3, CSDE1, IGSF3, DESI2, AMPD1, VN1R5, SLC6A17, CYB561D1, C1orf174, PEX19, DSTYK, LSM10, GBP1, MPZ, TPM3, CD52, PANK4, LCE2C, PDE4DIP, ANGPTL1, GJB5, DDX59, CFAP144, CRB1, NLRP3, NMNAT1, PAPPA2, LEMD1, TTLL7, KCNAB2, SNX27, LGR6, PKLR, FBXO42, BCAS2, PERM1, DRAM2, FASLG, CATSPER4, SDHC, AIRIM, CEP85, INTS3, DEDD, RAB4A, KIRREL1, ZBED6, TMCO2, LTAP1, PPT1, GNG5, TYW3, ZFYVE9, WNT3A, JMJD4, MROH9, HES5, OR2M3, RNF115, OR2B11, MYCBP, ANGPTL3, REG4, CTSK, LYST, TMCO1, MPL, SZRD1, ZSCAN20, JTB, CFHR2, CENPF, PLPP3, LIN28A, DNAJC8, SSU72, SPRR2F, RPL22, RBMXL1, EEIG2, ACBD6, CFH, UTS2, TNFRSF14, PDIK1L, DFFB, OR13G1, HSPA6, ZMPSTE24, B4GALT2, CAPZA1, IQCC, MRPL55, RPA2, AHDC1, PLA2G4A, TTC24, SLC2A5, FAM20B, CDK11A, NUDC, CERS2, OR2T4, TMEM125, KYAT3, SLC19A2, ATP1A4, BEND5, PRDX6, UBXN11, FAM177B, C1orf210, USP33, LCE1B, TTC4, GLUL, PRKAB2, KCNK1, CEP104, SLC9C2, RD3, PACC1, TRNP1, TRMT1L, GPATCH4, RUMY4, CCDC190, DTL, C1orf53, SH2D5, NUP210L, DCST1, SPATA46, MASP2, FCRL4, NENF, TSNAX, SCNM1, SEMA6C, GPR52, FOXD3, OR2M4, EPHA2, VWA5B1, TTC22, ZMYM1, SLC16A1, ATPAF1, CDC20, SH3BP5L, PSMB4, SLC1A7, RIT1, SERTAD4, RHEX, S100PBP, SRM, SPATA21, C1orf226, GUCA2B, TSLIG1, PRAMEF6, KLHL17, DHX9, RNF223, GSTM3, OR1C1, TNN, PRAMEF20, CFAP45, SPRR4, OR2T6, TRIM11, SPRR2E, TRIM45, CD58, CAMK1G, C1QTNF12, PLA2G2F, MYBPHL, TACSTD2, RGS13, TRIM17, ARMH1, TMOD4, DISP3, PRAMEF14, LAMC1, GADD45A, CLCNKA, CR2, OSBPL9, ENSA, SMG7, IKBKE, UHMK1, ZNF124, HYI, AMIGO1, SLC30A7, SYDE2, FCGR2A, C1orf115, PSMD4, ZNF436, RAVER2, STX6, SPRR2G, CD46, GRHL3, ENO1, ARNT, CCDC163, H2AC21, TSACC, FLG2, OPTC, OLFML2B, ALG6, TXNIP, PHGDH, WASF2, SLC9A1, SLC39A1, TNFRSF9, PTCH2, CMPK1, SH2D2A, AKNAD1, GJA5, GBA1, DNAJB4, GJB3, CTTNBP2NL, NDUFS5, TARS2, HEATR1, AK2, PLA2G5, S100A1, HSD11B1, TMEM240, DNASE2B, PPFIA4, ATG4C, OXCT2, PTAFR, NCDN, METTL18, ATP5IF1, KLHL12, NHLH1, PEA15, GSTM5, CLCA2, DPM3, GRIK3, EPB41, PABPC4, SH3GLB1, CFAP276, ETV3, C1orf74, CDK11B, SMG5, NIT1, LRIF1, PTPN14, ETNK2, KPNA6, ANKRD35, LCE3D, ZFP69, DYRK3, OMA1, TINAGL1, OR2L8, RNF11, ADGRL2, LCE2A, PRAMEF22, KTI12, RAD54L, FCRL2, RGS1, HFM1, RCOR3, SCAMP3, CA14, PCP4L1, ZNF648, GABPB2, NFYC, IL19, TRAPPC3, CRTC2, S1PR1, NBPF15, SDC3, CFAP74, SIPA1L2, CD55, OAZ3, KANK4, ENTREP3, RPS8, PRG4, SGIP1, LCE3A, ZBTB8B, ZNF593, CD1D, DMBX1, UBE2Q1, TRIM62, KLHL27, RIMKLA, PLEKHM2, CYP4B1, NEK7, SERINC2, RGS16, HAX1, IFI44, MRPS21, SHISA4, NR5A2, GPHRA, RGS8, NHLH2, ISG20L2, SLC25A33, LRRIQ3, AKR1A1, DEPDC1, PCNX2, KHDRBS1, MARK1, LCE3E, ANGEL2, COG2, RHCE, S100A7, ADORA3, STIL, BCAR3, GJB4, AMY1B, UAP1, LMNA, RBM8A, FCRL3, SPMIP3, CSF3R, VAMP3, SLC35A3, PLA2G2C, PRAMEF19, SPTA1, ARHGAP30, CLDN19, H3C15, TIPRL, FIRRM, CATSPERE, OR2T29, NPHS2, LRRC8B, COA7, ERI3, MECR, HSD3B2, SLC22A15, GPR61, LCE1A, FOXJ3, RPS6KA1, DBT, PRAMEF15, FUBP1, GALNT2, PIGC, FH, NTPCR, AMY1C, SAMD11, FCRL1, MAN1A2, HCN3, EFNA4, SCCPDH, H2BC26, SRRM1, CHI3L2, HSD3B1, SLC44A3, USP1, AURKAIP1, CNN3, RBM15, BGLAP, BRINP2, HPCA, CFHR5, HES4, BCAN, MORN1, BPNT1, HES2, AXDND1, SYF2, SESN2, GNPAT, MNMIP1, SLAMF9, GPBP1L1, THRAP3, OR4F29, DUSP23, C1orf146, TNNI3K, MYOG, SPRR2D, TOMM20, KIAA2013, CENPS-CORT, INAVA, FOXD2, GNAT2, PPCS, WDR26, OR10T2, CYP4A22, ADORA1, PADI4, EXTL1, UBR4, OR4F5, KIF17, REN, PRKCZ, ZNF678, CFAP57, KLHDC9, PAFAH2, FYB2, SYT11, MINDY1, HAO2, THEMIS2, FAM110D, ANGPTL7, CAPN9, PRPF3, LRIG2, MAP7D1, XKR8, C1orf198, CHML, KIF14, PCSK9, LRRC42, RWDD3, CDC42SE1, FGR, TNFRSF1B, CASP9, C1orf35, ZNF670, TNFSF18, FMO1, NME7, C1orf21, DISC1, GATAD2B, LELP1, PALMD, NADK, RBM34, CTSS, DNAH14, ITGB3BP, LINGO4, SPRTN, FCGR2C, NBPF4, SLC66A1, UROD, TNFSF4, PLEKHG5, KIAA1614, CRNN, PEF1, CD5L, ADIPOR1, BEST4, SYT2, CLSPN, ASTN1, APOBEC4, EDARADD, TMEM222, ZFP69B, S100A6, S100A7A, BTBD8, DDI2, MXRA8, DDX20, EXO5, GORAB, HIVEP3, RPF1, TMEM52, ACTRT2, TSEN15, DHRS3, MMP23B, OTUD7B, INPP5B, POGZ, CACHD1, RCSD1, CIMAP3, DAP3, DVL1, ERO1B, ZNF496, MROH7, GNG12, TSHB, CNR2, IL22RA1, ATP1A1, TMEM201, MEF2D, RNF207, SLC2A1, CCDC24, ABL2, EFHD2, TRIM46, IL24, EXOSC10, GPN2, HES3, NTMT2, IGSF9, CAMK2N1, NASP, DUSP10, ACTL8, FLG, GNL2, LRRC8C, GON4L, ZNF691, SLC25A44, MSH4, TNFAIP8L2-SCNM1, LMOD1, MUL1, LRRC8D, HPCAL4, PLA2G2E, SRGAP2, ACTA1, C1orf105, CGN, POMGNT1, CHRNB2, SUSD4, FCN3, PRKACB, PRSS38, LAMB3, LRRC41, CCNL2, SNRNP40, RAB3B, DRC8, ALDH9A1, FAM76A, ZBTB37, NCMAP, IL10, POLR3GL, ALPL, C1orf54, CIART, MFN2, TMEM53, SLC35D1, S100A12, PRAMEF11, LCE1C, SCNN1D, PADI6, CTNNBIP1, H3C13, CIMAP2, MTFR1L, MED18, FMO2, ANKRD13C, TTF2, ARHGAP29, GJA8, RUMY1, ASAP3, RPE65, CD1A, SLC26A9, PBX1, KCNA3, OR6P1, FNBP1L, SYT14, EFNA1, CFAP126, CASQ2, SF3B4, TCEA3, ADAR, STK40, SLC25A24, LAMTOR2, TMEM167B, RUNX3, CC2D1B, PEX14, AIDA, CD1C, RXFP4, SPRR1A, VPS13D, CASQ1, HRNR, DENND2D, IRF6, FCAMR, UCHL5, ZBTB41, CTPS1, DNTTIP2, EVA1B, BCL10, LRRC38, MRPS14, LRRC39, IGFN1, PADI1, KNCN, ARHGEF2, ARL8A, CPT2, SLC2A7, VCAM1, GPR3, TNFRSF8, CENPL, KLHL21, SLC44A5, ZBTB17, TAFA3, THEM4, GUCA2A, ATXN7L2, CLCNKB, AJAP1, OBSCN, COA6, ASPM, KMO, KCNJ9, GIPC2, OR2T10, MAGOH, SPRR3, TRMT13, NOL9, UBAP2L, ANKRD45, STXBP3, SELENBP1, LAX1, FAM89A, SEMA4A, AGO1, RASSF5, SSBP3, CYP2J2, COQ8A, CIROZ, SPRR2B, LRRC40, NPPB, ATP1B1, MIA3, ATP6V1G3, SRSF10, SLC41A1, TSPAN1, SEC22B, CHIA, TXLNA, OR2C3, PTGS2, TNNT2, DYNLT4, TENT5C, DNAJC6, KLF17, HEYL, KCNA10, TLCD4, SNAPIN, WDR47, SCP2, PEX11B, ALDH4A1, UBE4B, FMO4, OR6K2, LEFTY1, PGBD5, CDK18, CACYBP, CLIC4, MTX1, RFX5, SRGAP2B, STMN1, C1orf56, ANP32E, PADI3, SMIM12, COPA, MIIP, B3GALT2, GLIS1, TIPE2, DARS2, FCRL5, EFNA3, CTSE, PER3, RALGPS2, F3, NTNG1, DPT, SERBP1, CHIT1, ERRFI1, PLA2G2A, OR2G6, MIER1, CSRP1, URB2, MNDA, CD101, DCAF8, RSBN1, HHIPL2, YY1AP1, WRAP73, SORT1, CLCC1, NVL, B3GALT6, TAS1R2, PDC, THBS3, MLLT11, GBP2, LYPLAL1, AP4B1, RBBP4, OR2W3, TMED5, MUTYH, LY9, BCL9, L1TD1, MOV10, EXTL2, ENAH, C1orf50, CFAP141, IQGAP3, ACAP3, RHOC, PI4KB, PYCR2, CR1, LENEP, VPS72, PDZK1IP1, TMEM63A, GPATCH3, ACADM, HMGCS2, NKAIN1, TRIT1, OR10Z1, PRUNE1, RHBG, UQCRH, CYB5R5, NUP133, FDPS, CNTN2, DDOST, RPAP2, SLC25A34, PHACTR4, SH2D1B, C2CD4D, IARS2, COL8A2, TBX15, DIPK1A, PLD5, PTPRF, TMEM82, TTLL10, ITLN2, PGLYRP3, APH1A, AADACL3, CCSAP, LEFTY2, OR6K3, SLC45A1, C1orf122, TMEM183A, CELA2A, GPR161, EDN2, GARIN4, KIFAP3, PRPF38B, NPL, OR10X1, PIGM, DHCR24, ZBTB18, PRRX1, DMAP1, F13B, IPO13, CPTP, NBPF14, ST6GALNAC5, NUDT17, WNT4, RUMY2, POU2F1, C1orf159, GSTM4, TFAP2E, CACNA1S, TGFBR3, CD2, OR11L1, PGM1, KIAA0040, NOC2L, CFHR4, KCNT2, AKR7L, PLCH2, ABCA4, OPRD1, ICMT, RGS2, PLPPR5, AKR7A3, CDCP2, CELA2B, SF3A3, BSND, MARCKSL1, CTBS, SELL, XCL2, NAV1, PRAMEF7, UFC1, YOD1, SLC35F3, PRAMEF4, EPHA8, TTC13, ARHGEF11, DDR2, CCDC18, ATP1A2, INKA2, EIF2D, VSIG8, TCHHL1, PRAMEF12, SEC16B, OR2T5, MAD2L2, EPS15
Column: NIHMS517488-supplement-5.xlsx-amp_genes_annotated_UCEC_txt-1p35_2_1; NIHMS517488-supplement-5.xlsx-del_genes_annotated_LAML_txt-1q31_3
Caption: to 95 in endometrial cancer; 42% were amplification peaks and 58% were deletion peaks; **Supplementary Table 3**

Genes (51): PSMD1, DGKD, UGT1A5, SH3BP4, DIS3L2, TIGD1, UGT1A1, INPP5D, NUCLEOLIN, NPPC, EFHD1, TRPM8, NEU2, NGEF, ARL4C, USP40, GPR55, UGT1A3, UGT1A7, SPATA3, ALPP, CHRND, UGT1A4, B3GNT7, TEX44, PTMA, ITM2C, UGT1A9, SNORC, CAB39, PDE6D, UGT1A6, GIGYF2, NMUR1, PRSS56, ECEL1, ARMC9, KCNJ13, ALPI, EIF4E2, UGT1A10, COPS7B, UGT1A8, C2orf72, ALPG, HJURP, HTR2B, SPP2, ATG16L1, SAG, CHRNG
Column: NIHMS517488-supplement-5.xlsx-del_genes_annotated_BLCA_txt-2q37_1
Caption: to 95 in endometrial cancer; 42% were amplification peaks and 58% were deletion peaks; **Supplementary Table 3**

Genes (7): HUS1B, FOXC1, EXOC2, DUSP22, GMDS, FOXF2, IRF4
Column: NIHMS517488-supplement-5.xlsx-del_genes_annotated_BLCA_txt-6p25_3
Caption: to 95 in endometrial cancer; 42% were amplification peaks and 58% were deletion peaks; **Supplementary Table 3**

Genes (25): TAFA4, LRIG1, PDZRN3, PPP4R2, FRMD4B, KBTBD8, LMOD3, RYBP, ARL6IP5, EBLN2, TMF1, FRG2C, CNTN3, SHQ1, ZNF717, SUCLG2, PROK2, EIF4E3, TAFA1, SLC25A26, MAGI1, GXYLT2, GPR27, EOGT, UBA3
Column: NIHMS517488-supplement-5.xlsx-del_genes_annotated_BLCA_txt-3p13
Caption: to 95 in endometrial cancer; 42% were amplification peaks and 58% were deletion peaks; **Supplementary Table 3**

Genes (13): PMP22, ADORA2B, CDRT15, TTC19, FBXW10B, TEKT3, CDRT4, TBC1D26, TRIM16, TVP23C-CDRT4, ZNF286A, ZSWIM7, HS3ST3B1
Column: NIHMS517488-supplement-5.xlsx-del_genes_annotated_BLCA_txt-17p12
Caption: to 95 in endometrial cancer; 42% were amplification peaks and 58% were deletion peaks; **Supplementary Table 3**

Genes (9): UBXN11, CRYBG2, CD52, RPS6KA1, ZNF683, DHDDS, HMGN2, SH3BGRL3, LIN28A
Column: NIHMS517488-supplement-5.xlsx-del_genes_annotated_BLCA_txt-1p36_11
Caption: to 95 in endometrial cancer; 42% were amplification peaks and 58% were deletion peaks; **Supplementary Table 3**

Genes (7): CLDN20, CNKSR3, IPCEF1, TIAM2, SCAF8, TFB1M, OPRM1
Column: NIHMS517488-supplement-5.xlsx-del_genes_annotated_BLCA_txt-6q25_2
Caption: to 95 in endometrial cancer; 42% were amplification peaks and 58% were deletion peaks; **Supplementary Table 3**

Genes (80): GALNT7, CCDC110, AGA, ENPP6, UFSP2, CLCN3, VEGFC, CBR4, IRF2, PRIMPOL, CPE, NPY1R, SLC25A4, TLR3, CFAP96, LRP2BP, MFAP3L, HPGD, TRIML2, TMEM192, SPOCK3, ACSL1, FRG1, HPF1, CDKN2AIP, NPY5R, CFAP97, PDLIM3, WWC2, TRIML1, GPM6A, TRAPPC11, TMA16, FAM149A, CASP3, RWDD4, F11, ADAM29, HMGB2, NEK1, SPCS3, HAND2, ANKRD37, STOX2, TRIM61, DDX60L, DCTD, ZFP42, MSMO1, SCRG1, FBXO8, NAF1, CYP4V2, ASB5, SNX25, CENPU, CLDN24, NEIL3, FRG2, DDX60, WDR17, AADAT, SAP30, TKTL2, TRIM60, SPATA4, DUX4, TLL1, MTNR1A, SORBS2, KLHL2, HELT, ANXA10, PALLD, SH3RF1, GK3, GLRA3, CLDN22, CEP44, KLKB1
Column: NIHMS517488-supplement-5.xlsx-del_genes_annotated_BLCA_txt-4q34_2
Caption: to 95 in endometrial cancer; 42% were amplification peaks and 58% were deletion peaks; **Supplementary Table 3**

Genes (53): UPK3A, SBF1, LMF2, CRELD2, RABL2B, SHANK3, TUBGCP6, CHKB, TBC1D22A, ARSA, RIBC2, TYMP, ADM2, NCAPH2, TAFA5, MLC1, DENND6B, CDPF1, CELSR1, SCO2, PANX2, FBLN1, PPP6R2, CPT1B, WNT7B, MAPK8IP2, PPARA, MOV10L1, SELENOO, GRAMD4, ACR, CIMAP1B, IL17REL, PKDREJ, GTSE1, KIAA0930, TRMU, PLXNB2, MAPK11, PIM3, NUP50, MAPK12, ALG12, KLHDC7B, SYCE3, TRABD, SIRAL2, SMC1B, CERK, MIOX, ATXN10, TTC38, ZBED4
Column: NIHMS517488-supplement-5.xlsx-del_genes_annotated_BLCA_txt-22q13_32
Caption: to 95 in endometrial cancer; 42% were amplification peaks and 58% were deletion peaks; **Supplementary Table 3**

Genes (69): TNKS, RP1L1, ERI1, DEFB136, MTMR9, FAM90A10, SOX7, DEFA4, MCPH1, OR4F21, DEFB109B, FBXO25, XKR5, ZNF705D, SPAG11A, CLDN23, FAM90A7, CTSB, DEFB104B, DEFB134, KBTBD11, DEFB105B, LONRF1, AGPAT5, TRMT9B, PPP1R3B, DEFA6, DEFB107A, FDFT1, ZNF705G, XKR6, DEFB130A, DEFB103B, MSRA, SPAG11B, FAM90A14, PRAG1, BLK, NEIL2, TDRP, FAM86B2, FAM90A19, MFHAS1, DEFA1B, FAM90A8, CLN8, MYOM2, DEFB4B, FAM86B1, DEFB103A, USP17L2, FAM167A, DEFB106B, ZNF596, ERICH1, DEFB4A, ARHGEF10, FAM90A9, DEFB1, DEFB135, C8orf74, DEFA5, DEFA3, SLC35G5, ANGPT2, DLGAP2, PRSS55, PINX1, GATA4
Column: NIHMS517488-supplement-5.xlsx-del_genes_annotated_BLCA_txt-8p23_3
Caption: to 95 in endometrial cancer; 42% were amplification peaks and 58% were deletion peaks; **Supplementary Table 3**

Genes (489): CLDND1, RNF123, DNAH1, GRM2, CX3CR1, SEMA5B, TIGIT, USF3, DUSP7, CFAP100, ABHD10, KALRN, ADPRH, TMIE, CSPG5, OXSR1, MYLK, CNTN3, DLEC1, PPP4R2, SLC12A8, TMEM39A, GMPPB, TAFA4, VGLL3, BOC, SLC6A20, CDC25A, PROK2, C3orf62, MIX23, LAMB2, KLHL40, SS18L2, RTP3, P4HTM, HHLA2, TWF2, FRMD4B, MUC13, GNAT1, RYBP, NSUN3, GUCA1C, ASB14, ACAA1, TXNRD3, UCN2, POLQ, GAP43, DHFR2, EXOSC7, KRABD1, SLC25A38, SLMAP, HYAL3, SLC26A6, MCM2, IQCF1, TRAK1, KLHDC8B, CADPS, UBA7, CXCR6, ULK4, NDUFB4, UMPS, RRP9, CFAP44, MYL3, FBXW12, TEX55, ZXDC, KCTD6, SEMA3B, UPK1B, BBX, WDR82, STXBP5L, ZNF80, STAB1, TNNC1, TRAT1, XYLB, LRIG1, SNTN, OR5K2, ZPLD1, ABHD14B, OR5K1, TLR9, TMEM115, ADCY5, SNX4, CHST13, KBTBD8, ZNF654, ITGB5, MST1R, SHISA5, GCSAM, NPRL2, KPNA1, ZDHHC23, EAF2, TREX1, MYH15, ZNF621, TMF1, AMIGO3, CCDC191, TAGLN3, MGLL, ADAMTS9, CDHR4, CCR1, NIT2, LRRC2, NT5DC2, ZNF717, GXYLT2, FEZF2, NEK4, ZMYND10, POPDC2, OR5K3, ATP6V1A, TUSC2, ZNF197, DAG1, PTH1R, CTDSPL, CMSS1, OR5K4, STIMATE-MUSTN1, EIF4E3, DRD3, CCDC54, ZNF660, LRRC58, B4GALT4, PDIA5, SLC15A2, ARL6, GTPBP8, CGGBP1, PRKAR2A, VILL, SEMA3F, SCN10A, ILDR1, KLF15, ZBTB11, IHO1, SCN11A, RPL29, IGSF11, ZBED2, CCDC12, HSPBAP1, CACNA1D, LSAMP, C3orf49, ARF4, SLC38A3, PDE12, IQCF5, IP6K2, CLEC3B, CFAP91, TOPAZ1, OR5H1, NICN1, SNRK, HHATL, KLHL18, CD86, PSMD6, POU1F1, ROBO2, FSTL1, TMEM45A, CCDC66, NR1I2, MYRIP, ACY1, SLC35A5, IFT57, QTRT2, PRSS50, RBM6, PARP14, DALRD3, GOLGB1, DNASE1L3, OR5H2, HTR1F, HEG1, ZKSCAN7, SEC22C, GORASP1, CHDH, ATRIP, ZBTB47, FAM107A, XIRP1, CAMKV, PLXNB1, FYCO1, ATG3, CCR9, CCDC51, ZNF589, ZNF662, ITIH4, OSBPL11, NISCH, ARHGEF3, SLC22A13, TOMM70, UQCC5, GLYCTK, DENND6A, ZDHHC3, GPR156, GRAMD1C, GNL3, IL17RB, HYAL1, APEH, PROS1, COL8A1, TCTA, SUCLG2, CEP97, RBM15B, USP4, GSK3B, ZNF619, PARP3, SCAP, ALS2CL, AMT, GBE1, POC1A, WDR5B, IMPG2, EOGT, FBXO40, PRICKLE2, USP19, CCDC14, DOCK3, CEP15, PODXL2, CIP2A, OR5AC2, TKT, ARL13B, CHMP2B, APPL1, ROPN1B, CD80, OR5H14, CD200, CCR5, TMA7, CCK, SLC25A26, RPL24, TBC1D23, ZNF35, BTLA, SENP7, ZNF148, TRAIP, PARP15, KBTBD12, PTPRG, CCDC80, C3orf18, SACM1L, CCDC71, WDR48, ZNF620, CCDC13, LRTM1, VIPR1, TMEM89, TMEM158, THOC7, NECTIN3, PDZRN3, INKA1, POGLUT1, TMPRSS7, GASK1A, MUSTN1, PRKCD, ST3GAL6, CDCP1, KIAA1143, CRIPTO, HESX1, IQCF3, ZNF445, NCKIPSD, RAD54L2, CISH, HYAL2, CCR8, EBLN2, DPPA4, RPP14, LZTFL1, PLCXD2, PPM1M, C3orf52, BSN, CYP8B1, CCR3, NFKBIZ, PFKFB4, RABL3, SEC61A1, ITIH1, ITGA9, C3orf38, TAFA1, ARL6IP5, MAP4, PLCD1, ABHD14A, LNP1, CCR2, ITIH3, POMGNT2, OR5H6, RPSA, SLC22A14, EPHA3, STX19, SELENOK, XCR1, RASSF1, SLC25A20, TPRA1, ACOX2, KIF15, CBLB, MYD88, ANO10, RBM5, TGM4, ALDH1L1, TMEM42, SLC49A4, SCN5A, LMOD3, DPPA2, LYZL4, SPINK8, ABTB1, NXPE3, HCLS1, PHLDB2, DZIP3, HEMK1, TRMT10C, ARHGAP31, SPCS1, SEMA3G, LARS2, NBEAL2, SPATA12, ALCAM, IP6K1, CD96, NDUFAF3, IQCF6, CHCHD6, FAM3D, SLC41A3, EXOG, IMPDH2, COX17, QRICH1, CSTA, ACVR2B, SYNPR, SHQ1, PTPN23, CFAP20DC, MAPKAPK3, CPOX, DCAF1, CSRNP1, CCRL2, UROC1, ELP6, IQCF2, TEX264, MANF, CD200R1, PLA1A, ZNF502, ARGFX, DCP1A, MORC1, COL7A1, TFG, CD200R1L, UBA3, TTC21A, SPICE1, TCAIM, PCNP, MST1, CELSR3, RMP64, TIMMDC1, RFT1, NKTR, CASR, ABI3BP, ALAS1, OR5H15, GPR62, ATXN7, HGD, ABHD6, IFRD2, PCBP4, CACNA2D2, GPR27, SEC22A, HIGD1A, DHX30, SLC9C1, FLNB, ADGRG7, DCBLD2, PDHB, NAA50, IQCB1, CAMP, EIF1B, MAGI1, FAM162A, CD47, KIF9, FILIP1L, CYB561D2, WNT5A, UQCRC1, PLXNA1, LIMD1, SIDT1, MON1A, C3orf22, LSMEM2, ACTR8, RHOA, LTF, GABRR3, GLT8D1, WDR6, MOBP, GPR15, ZNF501, ROPN1, PARP9, ABHD14A-ACY1, IL17RD, GNAI2, DTX3L, GPX1, FRG2C, ARIH2, PXK, NME6, HACD2, ABHD5, ENTPD3, STIMATE, RPL14, TASOR, RETNLB, GTF2E1
Column: NIHMS517488-supplement-5.xlsx-del_genes_annotated_BLCA_txt-3p21_31
Caption: to 95 in endometrial cancer; 42% were amplification peaks and 58% were deletion peaks; **Supplementary Table 3**

Genes (616): SHTN1, C1QL3, MINPP1, ANKRD30A, PSAP, FAM24A, DENND10, PCGF5, CEP55, ARL5B, SFXN3, CYP2C8, ADAM8, ADD3, PTPRE, SLC29A3, NMT2, OTUD1, SFXN4, BNIP3, SLC35G1, STOX1, CYP2C19, LHPP, CCNY, BCCIP, STAM, FAM13C, SH3PXD2A, TACR2, LCOR, MKI67, HSPA14, COMMD3, TYSND1, YME1L1, NDUFB8, PDZD8, NHLRC2, CALHM2, RET, CYP26A1, VIM, ADK, SCD, FANK1, KLLN, HELLS, PALD1, TRIM8, C10orf90, SUPV3L1, WAPL, ZNF32, GPR158, IFIT5, RAB11FIP2, POLR3A, ZNF33B, NT5C2, RBM20, LBX1, DRGX, BMPR1A, DHX32, HERC4, CDHR1, CHCHD1, DEPP1, TBATA, RNLS, MTG1, KIF11, RAB18, GAD2, VWA2, PI4K2A, STK32C, GLRX3, CCAR1, DNTT, TLL2, RRP12, TSPAN14, NODAL, ZMIZ1, CCNJ, PNLIPRP3, MRPS16, CASP7, AFAP1L2, ABRAXAS2, PRLHR, ANKRD1, ZNF485, PANK1, ECD, GPR26, EDRF1, FZD8, ANKRD22, GJD4, MBL2, MSMB, EIF4EBP2, ACTR1A, SMC3, ARHGAP21, PLPP4, LIPA, UBTD1, DNMBP, LRIT2, GPAM, ERCC6, SLIT1, DNAJC1, GSTO2, WASHC2A, MMS19, SAMD8, C10orf71, RPP30, CUZD1, CC2D2B, IKZF5, JAKMIP3, SFTPA2, CPN1, DPCD, AGAP9, CNNM1, NPFFR1, PAPSS2, ANAPC16, IFIT2, ADRB1, USP54, KNDC1, EPC1, SLC68A1, NSMCE4A, FAM204A, ASAH2, CYP2C9, PSD, CABCOCO1, ANXA11, GRID1, SORCS1, SH2D4B, DDX50, ADAM12, CALY, VSTM4, SLK, ACSM6, KCNK18, HABP2, ADIRF, MRC1, ABI1, PAX2, ZWINT, ACADSB, PCBD1, NANOS1, FAM53B, KIF5B, CFAP46, GPRIN2, LRRC27, ATOH7, TET1, ANKRD26, UROS, KIFBP, ERLIN1, PLXDC2, PCGF6, ODAD2, MMRN2, NEUROG3, IPMK, AGAP5, HTRA1, NRBF2, PRTFDC1, CREM, ADAMTS14, ZNF25, PLA2G12B, PITX3, ADRA2A, NEBL, HECTD2, FOXI2, PNLIP, CH25H, HNRNPF, ZNF487, ALDH18A1, SLC25A16, ZFAND4, CDNF, NFKB2, AS3MT, CTBP2, SFRP5, FAM25C, RSU1, FBXW4, TIMM23, PNLIPRP1, BAMBI, NUTM2A, GDF2, HSPA12A, CACNB2, ZEB1, ZNF22, ITGB1, MYOZ1, UNC5B, NKX2-3, CNNM2, PRAP1, TLX1, DNA2, CXCL12, FAM25A, NKX6-2, RASGEF1A, MORN4, RBP4, PHYHIPL, AP3M1, IFIT3, C10orf62, NUTM2D, CISD1, PRXL2A, BLOC1S2, COMTD1, TUBGCP2, ACBD7, CSTF2T, SLC25A28, ASAH2B, LRMDA, ARL3, LIPN, DKK1, CHUK, MGMT, DUSP29, KIF20B, NKX1-2, LYZL1, CUBN, OR13A1, GOT1, SEMA4G, CALHM1, SPAG6, ZRANB1, TEX36, FAM170B, LGI1, BAG3, OLAH, OAT, GDF10, WDR11, ADGRA1, BORCS7, VCL, ATE1, MYPN, WBP1L, EIF3A, GHITM, MARVELD1, PPP2R2D, NRP1, EGR2, ZFYVE27, CWF19L1, FHIP2A, TRUB1, BTBD16, POFUT4, PDSS1, INA, WASHC2C, THNSL1, CCDC7, FRA10AC1, MAPK8, OIT3, MKX, VDAC2, ADO, CDH23, PLCE1, LIPK, JCAD, CYP26C1, SPRN, REEP3, ARHGAP19, LDB1, PLEKHA1, CYP2C18, SLC18A2, SHOC2, CALHM3, EMX2, HACD1, PDCD4, DPYSL4, P4HA1, NPS, POLL, FAM25G, ZNF438, CFAP58, PAOX, TSPAN15, ZNF33A, PLAC9, PRDX3, CACUL1, ABCC2, RASSF4, TCERG1L, SNCG, RUFY2, TM9SF3, PDCD11, SFTPD, BMS1, ATP5MK, OGDHL, CFAP70, SRGN, MCU, ITGA8, CYP17A1, DDX21, ZNF248, INPP5F, MICU1, SLC39A12, PIK3AP1, ANK3, KAZALD1, PARD3, BTAF1, CCDC186, ZDHHC6, WAC, KCNIP2, SEC31B, MXI1, PPP3CB, TMEM26, LRIT1, PPA1, DNAJC12, TFAM, OGA, HHEX, MTPAP, SPOCK2, ACBD5, FRG2B, GOLGA7B, PTCHD3, CYP2E1, NDST2, TECTB, HPS1, FAM107B, FBXL15, C10orf67, ZCCHC24, ENTPD1, PBLD, SGMS1, C10orf53, PGAM1, HOGA1, BICC1, COMMD3-BMI1, CRTAC1, ANTXRL, LYZL2, XPNPEP1, CCSER2, INSYN2A, HNRNPH3, FRAT1, GSTO1, ZNF37A, VENTX, MYO3A, EXOC6, SFTPA1, CUL2, BTRC, LRRTM3, SYNPO2L, ARHGAP22, TBC1D12, CPEB3, TNKS2, HK1, SFXN2, CUTC, FRMPD2, SAR1A, PDLIM1, A1CF, TAF5, LRRC20, DLG5, NOC3L, ENTPD7, NOLC1, PGBD3, CHAT, MRPL43, PKD2L1, PLEKHS1, FXYD4, NEURL1, FGFBP3, PPRC1, VPS26A, GRK5, FGF8, FAM149B1, MSRB2, ANXA7, COL17A1, PTER, GPR15LG, ARMS2, OPN4, CDK1, SYCE1, ZNF511, COX15, LIPF, TMEM236, LDB3, C10orf88, IFIT1B, SYT15, DYDC1, LOXL4, STN1, ST8SIA6, CFAP43, FAM171A1, GFRA1, SLC16A9, SEC24C, TCTN3, ZNF488, DNAJC9, VSIR, ZNF503, CLRN3, CCDC6, ARMC3, SPMIP5, SFR1, IFIT1, FAS, CUEDC2, CAMK2G, RTKN2, SLF2, CHST3, APBB1IP, PDE6C, PDZD7, ACTA2, RPP38, BUB3, SORBS1, ENKUR, MAT1A, MACROH2A2, C10orf120, RHOBTB1, BMI1, ELOVL3, AGAP4, PTPN20, UTF1, ATAD1, R3HCC1L, STAMBPL1, EIF5AL1, ZNF365, PRF1, TACC2, TRDMT1, OPALIN, AVPI1, ASCC1, DDIT4, FRAT2, C10orf95, ARMH3, PPP1R3C, PPIF, PIP4K2A, MASTL, DCLRE1A, HMX2, ECHS1, UBE2D1, DUSP5, LIPJ, ZNF518A, COL13A1, EBLN1, DCLRE1C, WDFY4, C10orf105, TMEM72, SGPL1, HPS6, PSTK, ACSL5, SORCS3, INPP5A, NSUN6, EEF1AKMT2, SKIDA1, GLUD1, LZTS2, VAX1, IDE, BBIP1, CPXM2, ARHGAP12, HIF1AN, ALOX5, RGS10, SLC16A12, CCDC172, DMBT1, ZNF239, MAP3K8, VTI1A, MCMBP, FAM241B, KCNMA1, NRAP, FFAR4, AGAP6, CHST15, ARID5B, RPS24, ANKRD2, RGR, MMP21, WNT8B, EBF3, NPM3, HMX3, SEC23IP, FAM24B, MYOF, MINDY3, PYROXD2, HKDC1, ABLIM1, ENO4, LIPM, HTR7, TIAL1, FUOM, CSGALNACT2, EXOSC1, SLC18A3, ANXA8L1, SVIL, ANXA8, RBP3, ZDHHC16, BLNK, ITPRIP, MPP7, DYDC2, MSS51, NUDT13, SHLD2, AIFM2, MEIG1, DUX4, ZSWIM8, LRRC18, PNLIPRP2, PARG, DNAJB12, PLAU, DOCK1, TMEM273, PTF1A, GBF1
Column: NIHMS517488-supplement-5.xlsx-del_genes_annotated_BLCA_txt-10p12_1
Caption: to 95 in endometrial cancer; 42% were amplification peaks and 58% were deletion peaks; **Supplementary Table 3**

Genes (213): FABP2, SPOCK3, NOAZFP, PDE5A, IL15, ANXA10, RNF150, ARLN, INTU, CDKN2AIP, C4orf51, ANKRD50, KLHL2, SH3RF1, SORBS2, KLKB1, NAF1, HHIP, MMAA, WWC2, IRF2, UCP1, SLC7A11, GK3, NEK1, FREM3, MAD2L1, CLGN, TMEM131L, RBM46, WDR17, LRBA, RPS3A, IL2, TRIML2, SLC25A31, TLL1, TRAPPC11, MAB21L2, SH3D19, RXFP1, NPY5R, LRAT, USP38, TLR3, USP53, PPID, NDST4, ABHD18, TRIM60, NUDT6, MAML3, CCDC110, CFAP96, RAPGEF2, UFSP2, CCNA2, PLK4, ADAD1, PDLIM3, SMAD1, MND1, SAP30, NAA15, CENPU, MSMO1, SNX25, TMEM192, AGA, FGA, GALNT7, CEP44, ELMOD2, NDUFC1, GRIA2, FGB, DCTD, PRIMPOL, GLRB, PGRMC2, FRG2, BBS12, DCHS2, FHIP1A, PCDH18, CTSO, ADAM29, C4orf46, ASB5, SEC24D, NPY1R, RAB33B, CASP3, HPGD, LSM6, GPM6A, CYP4V2, FGG, MTNR1A, GYPE, PCDH10, NEIL3, NPY2R, CLDN22, MFAP3L, BBS7, ARHGAP10, MYOZ2, ACSL1, TRPC3, C4orf33, SCLT1, FBXO8, GAB1, MAP9, SLC25A4, VEGFC, TBC1D9, GATB, METTL14, FRG1, PALLD, SPATA4, TMEM184C, GYPB, TDO2, DDX60L, CLDN24, POU4F2, LARP1B, TTC29, RWDD4, GLRA3, ANAPC10, LRP2BP, EDNRA, SCOC, DCLK2, PABPC4L, TMA16, TKTL2, ABCE1, IL21, TMEM154, CPE, MGST2, TMEM144, FAT4, MFSD8, TLR2, ELF2, QRFPR, CLCN3, ENPP6, GUCY1A1, GYPA, GASK1B, TRIM61, ZFP42, SFRP2, SPCS3, PDGFC, PRSS48, TRIML1, FHDC1, OTUD4, SCRG1, ANKRD37, F11, CAMK2D, NR3C2, SLC10A7, PRMT9, ARSJ, CBR4, TIGD4, SPRY1, FNIP2, HMGB2, ETFDH, CFAP97, DUX4, SMIM43, TRIM2, PLRG1, AFG2A, PRSS12, RNF175, MGARP, GUCY1B1, NDST3, FAM149A, HPF1, SYNPO2, DDX60, STOX2, HELT, SMARCA5, ASIC5, TNIP3, NOCT, SPMIP2, NDNF, UGT8, ZNF827, EXOSC9, ANXA5, HAND2, AADAT, FGF2, HSPA4L, ARFIP1, TRAM1L1
Column: NIHMS517488-supplement-5.xlsx-del_genes_annotated_BLCA_txt-4q31_21
Caption: to 95 in endometrial cancer; 42% were amplification peaks and 58% were deletion peaks; **Supplementary Table 3**

Paper: PMC3966983 (part 5 of 12)
